Paper: PMC11681380
Gene lists read by software from the paper's tables and supplementary files (Rummagene). Names were converted to human gene symbols, whatever the organism studied; row order is not kept.

Column: jamanetwopen-e2451341.nxml-Table-Nearest_gene
Genes (16): JUND TNFAIP3 ICAM3 ZFP36L1 ANKRD55 AFF3 IKZF3 IRF5 STAT4 CD247 COG6 PTPN22 TRAFD1 IL2RA SPAG16 CCR3

Column: jamanetwopen-e2451341-s001.pdf-12-Unnamed_10
Genes (22): IRF8 PTPN22 STAT4 POU2F1 ZPBP2 FLI1 IRF5 AFF3 PHETA1 ATP8B2 IL6ST CD28 TLE3 ICAM5 UBE2L3 CCR5 RBPJ GPX6 TAB1 SEH1L IL2RA RGS14

Column: jamanetwopen-e2451341-s001.pdf-13-Unnamed_10
Genes (19): BLK EPDR1 ZNF184 ATXN2 LRIG2 UBE2L3 RUNX1 STAT4 PHTF1 ZPBP2 OR2B2 CD247 IKZF2 TYK2 PTGDR IL12RB2 CD226 AHI1 IRF5

Column: jamanetwopen-e2451341-s001.pdf-45-GSDMB
Genes (19): AHI1 SULT1A1 IKZF3 CLN3 IL12RB2 ABT1 NPIPB7 ORMDL3 SULT1A2 SGF29 IL6ST ZNF322 LNPEP ERAP2 MIF4GD GSDMB IQCN TYK2 ACTA2

Column: jamanetwopen-e2451341-s001.pdf-46-Unnamed_2
Genes (9): IL12RB2 FCRL3 FCRL2 REL OCIAD1 RPAP2 PSD4 TAGAP GIN1

Column: jamanetwopen-e2451341-s001.pdf-47-FAM167A
Genes (31): TMEM258 IL12A SYNGR1 TCF7 S1PR1 TSPAN31 TUFM GART EEF1AKMT3 FADS2 SPNS1 DAP FADS1 C5 CUL5 RPAP2 FAM167A TSPAN14 INPP5B AFF3 TSFM TCF7L1 TBC1D4 PRXL2A GFI1 FCRL3 PLCL1 PSD4 PGAP3 TP63 COPG1

Column: jamanetwopen-e2451341-s001.pdf-49-Unnamed_1
Genes (31): ERBB2 TSFM MARCHF9 GART TAB1 IFNGR2 TUFM METTL1 PIP4K2C ZGLP1 CDK8 FADS1 PNMT EDN3 IFNAR2 ZNF594 SPNS1 TMEM50B TMEM258 PHF19 NDUFA13 KEAP1 PGAP3 FADS2 KLF2 CXCR5 SMARCC2 OS9 SYNGR1 PRR14 TYK2

Column: jamanetwopen-e2451341-s001.pdf-51-Unnamed_1
Genes (27): TMEM258 EEF1AKMT3 TUFM SPNS1 FCRL1 TYK2 ORMDL3 PLCL1 CLEC4G SUOX TCF7L1 PSD4 RETSAT TRAF1 FCRL3 ZNF322 FADS1 HOXA3 FAM167A AFF3 CCR6 IKZF3 SKAP2 FADS2 RNF40 SEC16A IL6ST

Column: jamanetwopen-e2451341-s001.pdf-56-Unnamed_1
Genes (20): ZNF100 ICAM5 IL12RB1 ATP5PO CBLN3 TYK2 ATP10A APIP FAM167A GRB2 LRRC25 DOK6 ACAP1 IKZF3 ZC3H12C MIF4GD NADSYN1 SLC25A29 UBE2L3 BLOC1S2

Column: jamanetwopen-e2451341-s001.pdf-57-BLK
Genes (14): IL12RB1 DRD4 BLK CSK IDUA IL12A PDHB MAST3 ORMDL3 MSC SYNGR1 UBE2L3 GSDMB FAM167A

Column: jamanetwopen-e2451341-s001.pdf-58-Unnamed_1
Genes (29): ERAP2 LNPEP PGBD1 ZNF322 SULT1A2 RTEL1 GSDMB ACTA2 LMAN2L UXS1 ATXN2L TYK2 IL12RB1 APOBR IQCN IL6ST ABT1 CLN3 ANKRD55 SMC4 IKZF3 CD247 DCLRE1B SULT1A1 CCDC116 UBE2L3 ATP2A1 NPIPB7 TEDC1

Column: jamanetwopen-e2451341-s001.pdf-79-Unnamed_1
Genes (9): DCLRE1B DDX6 AFF3 TYK2 IL6ST PGBD1 ANKRD55 IRF5 MAGI3

Column: jamanetwopen-e2451341-s001.pdf-175-Unnamed_1
Genes (23): PGBD1 ZKSCAN4 CCDC116 DOT1L TMEM80 IRF8 BLK ZKSCAN3 DEAF1 DRD4 IRF5 SPRED2 BTN3A2 TYK2 RAVER1 GRP PDHB UBE2L3 PXK TNPO3 ZSCAN12 ZNF165 BTN2A2

Column: jamanetwopen-e2451341-s001.pdf-247-Unnamed_1
Genes (21): BLK CSK TNPO3 IKZF3 CPLX3 COX5A SCAMP2 PDHB ZC3H8 IL12RB1 DIPK1A PXK IL12RB2 SYNGR1 IRF5 DDX6 GSDMB MRPS22 MTUS1 MPI LMAN1L

Column: jamanetwopen-e2451341-s001.pdf-248-Unnamed_1
Genes (22): HFE RAVER1 IL6ST RPAP2 MIF4GD PDHB ATXN2L ATP2A1 SKAP2 INPP5B DDX6 SPRED2 ZNF322 PGAP3 HOXA3 PNMT PXK SYNGR1 DRD4 HOXA1 AFF3 CCDC88B

Column: jamanetwopen-e2451341-s001.pdf-249-CSK
Genes (18): LMAN1L UBE2L3 IKZF3 IRF5 IL12RB2 IL12RB1 MIEN1 TNPO3 BLK TYK2 IL12A PGBD1 ANKRD55 ORMDL3 CCDC116 FAM167A DCLRE1B GSDMB

Column: jamanetwopen-e2451341-s001.pdf-253-DRD4
Genes (6): DRD4 PNMT TYK2 IL12A IL12RB2 PDHB

Column: jamanetwopen-e2451341-s001.pdf-256-Unnamed_0
Genes (11): ICAM5 TIMP4 PAM FCRL3 DEF6 FCGR2B IL6R LMAN2L IL27 CCL22 PPP3CA
